Paper: PMC6015433
Source: Rummagene, which extracts columns of genes from supplementary tables. Genes are given as human symbols even where the study used another organism, and not in the table's order.

Column: JAH3-7-e008160.nxml--Closest_Gene
Caption: We identified **1**  Significant Loci at P<1×10−8 in GEH Phenotype Meta‐AnalysisseTBX3HAND1NFIAHMCN2IGF1RSCN5ALUZP1‐KDM1ARP11‐481J2.2SPI1‐AGBL2‐NUP160‐PSMC3‐FNBP4‐CELF1‐SLC39A13‐RAPSNACTB
Genes (7): ACTB HAND1 HMCN2 TBX3 SCN5A IGF1R NFIA

Column: JAH3-7-e008160-s003.xlsx-summary-Unnamed_18
Caption: Therefore, we utilized eQTL databases and functional annotation tools that interpret non‐coding variants (Table **S3**)  Table S3. Functional Characteristics of GEH‐Associated SNPs  Click here for additional data file
Genes (7): C1QTNF4 TCEA3 HMCN2 SAP30L IGF1R LUZP1 SLC39A13
